Paper: PMC12297382
Gene lists read by software from the paper's tables and supplementary files (Rummagene). Names were converted to human gene symbols, whatever the organism studied; row order is not kept.

Column: 41598_2025_12926_MOESM1_ESM.pdf-3-Gene
Genes (6): MERTK, FOSL2, MITF, HPRT1, SOX9, OTX2
